Paper: PMC9819460
Source: Rummagene, which extracts columns of genes from supplementary tables. Genes are given as human symbols even where the study used another organism, and not in the table's order.

Column: ijerph-20-00428.nxml--Item
Caption: section B, dental students rated their interdisciplinary knowledge better than medical students (B1–B4, see **Table 3**)  Mean results (standard deviation) of questionnaire part B–E for both groupsB1B2B3B4C1C2C3C4C5
Genes (5): C2 C3 PLEKHM1 C5 C4A
